Gene lists read by software from the paper's tables and supplementary files (Rummagene). Names were converted to human gene symbols, whatever the organism studied; row order is not kept.

Genes (12): ADCY10 AGXT CLDN16 GRHPR HOGA1 NHERF1 SLC22A12 SLC2A9 SLC34A3 SLC3A1 SLC7A9 XDH
Column: Table1.DOCX-0-Gene_Symbol
Caption: Click here for additional data file

Paper: PMC10152365
